Paper: PMC4273588
Source: Rummagene, which extracts columns of genes from supplementary tables. Genes are given as human symbols even where the study used another organism, and not in the table's order.

Column: CRIGM2014-371638.nxml--Gene_symbol
Caption: sites were exclusively methylated in the tumor periphery, that is, MSH6, MGMT, and APC (**Table 2**)  List of methylated genes in the gastric leiomyoma studied. Gene names and gene symbols are according to the HGNC database; CpG site locations are mentioned based on the MRC-Holland data sheets. TP indicates tumor periphery and TC tumor centerAPCTCMGMTMSH6MLH1MSH3
Genes (5): MLH1, APC, MSH3, MGMT, MSH6
